Paper: PMC4177372 (part 1 of 4)
Source: Rummagene, which extracts columns of genes from supplementary tables. Genes are given as human symbols even where the study used another organism, and not in the table's order.

Column: 1868-7083-6-18-S18.xlsx-S_17-Unnamed_1
Caption: et al.[7], and 55 DMGs were reported by Tan et al. [37] (Additional file **18**)  Additional file 18: Table S17Gene symbol of genes aberrantly methylated in our study and previous studies  Click here for file
Genes (692): ABCA8, ABCC3, ABCC4, ABI1, ABI3, ABLIM1, ACSS3, ADAM12, ADAMTS20, ADAMTS8, ADCY1, ADCY3, ADCYAP1, ADD3, ADGRA2, ADGRD1, ADRA1B, AFF1, AHNAK2, AHRR, AKNAD1, ALDH3B1, ALX1, AMOTL1, AMPD3, AMPH, ANGPTL5, ANKK1, ANKRD29, ANKRD30B, ANTXR2, ANXA13, ANXA2, ANXA6, APBB2, APC2, ARHGAP10, ARHGAP17, ARHGEF4, ARL3, ARL5C, ARMC7, ARPC5, ARRDC2, ARVCF, ASB18, ASCL1, ASCL4, ATG7, ATP2B2, ATXN7, BABAM2, BAIAP2, BANF2, BBX, BCAN, BCAR1, BCAT1, BEST3, BHLHE22, BLTP3B, BMERB1, BMP6, BOLA3, BORCS7, BPGM, BRINP2, BSX, BTBD19, BTNL8, C14orf39, C15orf62, C19orf33, C1GALT1, C1QL1, C1orf87, C2CD4D, CABP2, CACNA2D2, CACNB2, CACNB4, CACNG3, CACNG7, CALCA, CALN1, CALY, CAPRIN2, CARD14, CAVIN1, CBLN1, CBLN2, CBS, CCBE1, CCDC178, CCDC3, CCDC80, CCDC88C, CCND2, CD163L1, CD44, CD55, CD6, CDH22, CDIP1, CDK11B, CDYL, CENPT, CEP126, CEP68, CFAP20DC, CFH, CHLSN, CHMP4B, CHODL, CHRM3, CHRM5, CHRNA3, CHRNA6, CIT, CLDN10, CLDN14, CLEC16A, CLEC2L, CLTCL1, CMIP, CMTM1, CNGA3, CNR1, CNTN4, CNTNAP1, CNTNAP2, COG3, COL4A1, COL4A2, COMP, COPZ1, CPNE1, CPT1A, CPVL, CR1L, CRACR2A, CRADD, CRYL1, CSMD3, CSNK1D, CTCFL, CTNNA2, CTSH, CYB561, CYP1B1, DAP, DAPP1, DAZAP2, DCLK2, DCTN2, DENND2A, DGKA, DISC1, DKK2, DLL3, DLX1, DLX2, DLX5, DMRT1, DMRT2, DMRTA2, DNAJC7, DNM3, DOCK10, DPYS, DPYSL4, DPYSL5, DRC10, DRC8, DRD2, DST, DTX4, DYNLT4, E2F6, EEFSEC, EFCC1, EGR2, EMILIN3, EMP3, EMX1, ENO1, EPB41L3, EPB41L4B, EPHX1, EPO, ETV6, EVX1, EXT1, EXTL3, EYA4, FAIM2, FAM110A, FAM135B, FAM162B, FARS2, FAS, FAT1, FBLN1, FBXL7, FEZF1, FEZF2, FGF14, FGF4, FGF5, FGF8, FGF9, FGFR1, FHL2, FIGN, FLI1, FLRT2, FLT3, FOXB2, FOXD3, FOXF1, FOXI3, FOXK1, FOXN3, FOXP1, FOXP4, FREM3, FYB1, FZD10, GABRA1, GABRA5, GABRB2, GABRB3, GAK, GALNT12, GALNT13, GALNT17, GALNT9, GALR2, GATA3, GBA1, GBX2, GCM2, GDAP2, GDF15, GDPD5, GFRA4, GNA12, GNAL, GNAS, GNG7, GOLIM4, GPC1, GPC5, GPHN, GPR137B, GPR25, GPRC5C, GRAMD1A, GRAMD2B, GRIK4, GRIN2B, GRIN2D, GRM5, GRM6, GSC2, GTF2I, GTF2IRD1, GYPC, H2BC9, H3C8, H6PD, HCRTR2, HDAC11, HEBP1, HECW1, HERPUD2, HINT3, HMOX2, HMX2, HMX3, HOMER2, HOXA10, HOXA11, HOXA7, HOXB13, HOXB5, HOXB6, HOXB7, HOXB8, HOXB9, HOXC12, HOXC13, HOXD1, HOXD10, HOXD4, HS3ST2, HSPA1A, HSPA1L, HTR1A, HTRA1, ID1, IFFO1, IGFBP5, IGSF21, IL1R1, IL31RA, IL36R, IL4R, IL6ST, INSM1, INSYN2A, IQGAP2, IRAK2, IRF2, ISL1, ITGB5, ITGBL1, ITLN1, ITPK1, ITPR2, JAM2, JAZF1, JPH3, KATNIP, KCNA5, KCNJ5, KCNK12, KCNQ2, KCNQ3, KCNS3, KCP, KCTD8, KHDRBS2, KIAA1217, KIAA1958, KIFC3, KLF7, KLHL1, KLHL29, LAMA1, LAMA3, LAMA4, LAMC1, LBX1, LCOR, LEPR, LEPROT, LHFPL4, LHX1, LHX3, LHX8, LITAF, LMO4, LNX1, LONRF2, LOXL2, LRFN5, LRP11, LRP1B, LRRC74A, LY6H, MAFA, MAFB, MAML2, MAP1B, MAP1LC3B2, MAP3K5, MDFI, ME3, MEGF10, MEGF11, MEOX2, MGAT5B, MICAL2, MMP23B, MPV17L, MRPS27, MSX1, MYC, MYCBPAP, MYOF, MYOM3, MYPOP, NAALADL1, NAV1, NCAN, NEUROD1, NEUROG1, NEUROG3, NFIC, NFIX, NIN, NKX2-1, NKX3-2, NMNAT2, NMNAT3, NMT1, NOLC1, NOS1AP, NOSIP, NPAS2, NPBWR1, NPLOC4, NPTX2, NPY, NPY2R, NPY5R, NR2E1, NRN1, NSL1, NSMCE2, NTF3, NTSR1, NUTF2, OAT, OBSL1, OGDHL, OLIG3, OPCML, OSBPL3, OSR2, OTP, OTX2, PAPLN, PATL1, PAX2, PAX7, PCDH10, PCDH7, PCDH8, PCDHGA11, PCDHGA12, PCDHGC3, PCLO, PCSK2, PCYT1A, PDCD1, PDCD4, PDE11A, PDE4B, PDGFRA, PDZD2, PDZD8, PDZRN4, PEBP1, PEDS1-UBE2V1, PHACTR1, PHACTR3, PHF12, PHF21B, PHLDA2, PHOX2A, PICALM, PITX1, PIWIL2, PLAUR, PLCXD2, PLEKHA7, PLEKHG6, PLET1, PNMA8A, POU3F3, POU4F1, PPM1H, PPP2R3A, PRAC1, PRDM11, PRDM14, PRDM15, PRDM16, PREP, PREPL, PREX1, PREX2, PRKCE, PROSER2, PRRX1, PRSS3, PSCA, PSEN2, PSPH, PTCD2, PTGDR, PTGS2, PTH1R, PTPN14, PTPN5, PTPRN, PTPRR, PTTG1, PXN, QRFPR, QTGAL, QTMAN, RAB11FIP3, RANGRF, RAPGEF2, RBM12, RBP7, RECK, RHBDF2, RHOBTB2, RIMS2, RNF19A, RNF213, RPTOR, RREB1, RUBCN, RUFY1, RUNDC3A, RUNX1, RXFP4, S100P, SALL3, SAMD10, SAP30BP, SCARF2, SCFD2, SCIN, SCOC, SELPLG, SEMA6D, SEZ6, SGMS1, SH3RF1, SH3RF3, SHANK2, SHISA9, SHISAL2B, SHOX2, SIAH3, SIGLEC15, SIL1, SIM2, SIX6, SLC17A6, SLC24A4, SLC25A35, SLC26A4, SLC32A1, SLC44A4, SLC4A8, SLC6A2, SLC6A3, SLC6A6, SLC7A14, SLC7A5, SLC8A2, SLIT1, SLITRK5, SLURP1, SLX4IP, SMG6, SNTG1, SNX25, SORCS1, SORCS3, SORL1, SOX1, SOX11, SOX5, SP4, SP8, SPATA12, SPATA18, SPMIP8, SPNS2, SPON1, SPTBN1, SPTBN5, SPX, SSBP2, SSH1, SSTR2, SSTR4, ST14, ST3GAL3, ST6GALNAC5, ST8SIA4, ST8SIA6, STEAP4, STK17B, STK24, STX1A, SULT2B1, SVIL, SYNE2, SYTL2, TAC1, TAF1B, TAFA4, TBC1D14, TBC1D22B, TBCD, TBCK, TBR1, TBX15, TBX18, TBX2, TCF12, TCF7L1, TFAP2A, TFAP2B, TFAP2D, TGFBR2, TGFBR3, TGIF1, TGM5, THEM5, TIAM2, TLL2, TLR6, TLX3, TM2D3, TM4SF19, TM6SF1, TMCC1, TMEM175, TMEM45B, TMEM80, TMEM8B, TMEM91, TNFRSF10A, TNFSF10, TNRC18, TNS4, TOX2, TPM4, TRAM2, TRAPPC3, TRIM2, TRIM67, TRIM9, TRIP13, TRPA1, TRPC6, TRPV2, TSHZ3, TSPAN1, TSPAN9, TUBB, TULP4, UACA, UBE2H, UBE2QL1, UCHL1, UNC5D, UNCX, USP40, UTF1, VAT1L, VDAC3, VDR, VENTX, VGLL2, VIPR2, VSX1, WDFY3, WNT7A, WWTR1, YBX2, YIF1B, YTHDC2, ZACN, ZBTB16, ZBTB43, ZCCHC24, ZDHHC7, ZFAT, ZFHX4, ZFP28, ZIC1, ZIC4, ZIC5, ZMAT4, ZMYND11, ZNF208, ZNF22, ZNF331, ZNF354B, ZNF43, ZNF529, ZNF582, ZNF804A, ZNF85, ZNF98, ZNRF2, ZNRF3, ZSCAN18, ZSCAN23, ZSWIM1, ZYG11A

Column: 1868-7083-6-18-S18.xlsx-S_17-Unnamed_2
Genes (270): ABCA1, ACSS3, ADAM12, ADCY1, ADCYAP1, AGTR1, AHRR, ALLC, ALPG, AMOTL1, AMPH, AP1G2, APC2, ARRDC2, ASCL4, B4GALNT1, BARX1, BCAN, BCAT1, BHLHE22, BMI1, BMP6, C14orf39, C1QL1, C1QL4, CACNA1G, CACNB2, CACNG3, CACNG7, CALCA, CALN1, CBLN1, CBLN2, CBS, CBX2, CCDC184, CCDC3, CCDC88C, CCND2, CDH11, CDIP1, CDX2, CFAP92, CHP2, CHRND, CLCN4, CLDN10, CLYBL, CNGA3, CNIH1, CNTN4, CNTNAP2, COL4A1, COL4A2, COMP, CYP1B1, DES, DLX1, DLX2, DLX5, DMRT1, DMRT2, DPYS, DPYSL4, DPYSL5, DRD2, DYNC1I1, EBF1, EFCC1, EFNA4, EGR1, EMX1, EN2, ENPP7, EPB41L4B, EPB41L5, ERBB4, ESRRB, EVX1, EYA4, FAIM2, FAM110A, FAM135B, FBXL7, FEZF2, FGF14, FGF18, FLI1, FLRT2, FLT3, FLVCR1, FOXB2, FOXD3, FOXJ1, FOXL2NB, FZD10, FZD2, GABRA5, GABRB3, GALNT17, GALR2, GATA3, GBX2, GLT1D1, GP5, GPR25, GRIK1, GRIN2D, GRM6, GRM8, GRP, GSC2, HECW1, HMX2, HMX3, HOXA10, HOXA11, HOXA7, HOXB3, HOXB5, HOXB6, HOXB9, HOXC12, HOXC13, HOXD1, HOXD10, HOXD4, HS3ST2, HS3ST3B1, INSM1, INSYN2A, JAM2, KCNA5, KCNC3, KCNJ3, KCNJ5, KCNK12, KCNQ2, KCNS3, KCP, KCTD8, KHDC1, KIAA1217, KLHDC8A, KLHL8, LAMA1, LBX1, LHFPL3, LHFPL4, LHX1, LHX3, LHX8, LRP1B, LRRK1, LVRN, LY6H, MAFB, MDFI, MEOX1, MRPL50, MSX1, NAGS, NCAM2, NEUROD1, NEUROG1, NEUROG2, NEUROG3, NFIC, NKX2-1, NKX2-2, NKX3-2, NODAL, NPTX2, NPY, NPY2R, NPY5R, NR2E1, NRN1, NTF3, OLIG3, OSR2, OTP, OTX2, PAX2, PAX7, PCDH10, PCDH8, PCSK5, PDE4B, PDE4C, PHACTR1, PHF21B, PHOX2A, PITX1, PKP1, POU3F2, POU3F3, POU4F3, PPP1R16B, PRAC1, PRDM14, PRDM16, PRDX5, PROK2, PTGDR, PTPN5, QTMAN, RAB31, RECK, RIMS2, ROR2, SALL3, SCARF2, SHD, SHISA9, SIM2, SIX6, SLC1A1, SLC24A4, SLC26A4, SLC32A1, SLC6A17, SLC6A2, SLC6A3, SORCS1, SOX1, SOX11, SP8, SPON1, SPX, ST6GALNAC5, SV2C, TAC1, TAF4, TAFA4, TBR1, TBX15, TBX18, TBX2, TFAP2A, TFAP2B, TLL2, TLX3, TMC2, TMEM175, TNRC18, TOX2, TRIM67, TRIM9, TRPC6, TSHZ3, TSSK6, TUBGCP3, UNC5D, UTF1, VENTX, VSX1, WDR53, WNT10B, WNT7A, WNT9A, ZBTB16, ZFHX4, ZIC1, ZIC4, ZIC5, ZNF550, ZNF610, ZNF787, ZYG11A

Column: 1868-7083-6-18-S18.xlsx-S_17-Unnamed_3
Genes (62): ACTG1, ADGRA1, ANXA11, AP2A1, ARL6IP1, ATG5, ATMIN, ATP4A, BCORL1, BRSK1, CASZ1, CDC37, CDCP1, CDH20, CNOT4, CRAMP1, DDX4, DLK1, DRG2, EDA, EP400, FAM120C, FBXW5, GET1, GJB6, GLB1L2, IFFO1, IL4I1, KCNQ3, KLHL26, LRRFIP1, MBP, MCF2L, MDM2, MED22, MLLT10, MMRN2, MPHOSPH6, MXD3, NTF3, OBSCN, PDF, PEBP4, POLD1, PRAM1, PRDM16, PTPRN2, RADIL, RUSC1, SIK3, SLC12A7, SLC5A10, STARD8, TCF12, TESC, TMEM17, TMEM259, TSC22D3, UBXN7, YJU2B, ZC3H6, ZMYM5

Column: 1868-7083-6-18-S18.xlsx-S_17-Unnamed_4
Genes (25): ADCYAP1, ALOX12, CASP6, CCND2, DES, EYA4, FGF5, FGF8, FGFR1, FLI1, FLT3, HOXA11, HS3ST2, IGFBP5, ITPR2, KIT, LMO1, MMP2, NPY, NTRK3, NTSR1, RET, SEZ6L, SLIT2, TBX1

Column: 1868-7083-6-18-S18.xlsx-S_17-Unnamed_5
Genes (29): ACVR2B, BCR, BSG, CDH17, CREBBP, DHCR24, DLC1, E2F5, EPHB4, FGF1, LCN2, MMP1, MMP9, MUC1, NBL1, NES, NOS2, NQO1, PPARG, PTPRH, RIPK4, SFTPC, SNCG, SPDEF, SPI1, TGFB2, TJP1, TRIM29, VAV2

Column: 1868-7083-6-18-S16.xlsx-S_15-Unnamed_3
Caption: genes than the array method in PC tissue (1983 versus 1206) and PN tissue (**16**)  Additional file 16: Table S15PC-related hypermethylated genes (loci) recovered by both methylCap-seq and microarray 244 k chip  Click here for file
Genes (563): A4GALT, AATF, ABCB1, ACAN, ACSS3, ACTR3C, ADAMTS10, ADAMTS12, ADAMTS18, ADAMTS2, ADAMTS3, ADCY1, ADCYAP1, ADCYAP1R1, ADD2, ADGRB1, ADGRL4, ADIRF, ADPRH, AHRR, AKT3, ALPG, ALPL, ALPP, ALX4, AMN, AMOT, AMPH, ANKLE1, ANKRD33B, ANKRD34B, ANKRD45, ANKS1B, APC2, APCDD1L, ARL9, ARPP21, ASCL1, ASCL2, ASCL4, ASTN1, ASTN2, ATOX1, ATP11A, ATP6V0C, B3GAT1, B4GALNT1, BANK1, BARHL2, BARX1, BCAT1, BCOR, BDNF, BHLHE22, BMAL1, BMP7, BNIP3L, BRINP2, BRME1, C11orf96, C12orf42, C14orf39, C1QL1, C1QL2, C1orf87, CABLES1, CACNA1A, CACNA1H, CACNB2, CACNG7, CADM2, CBLN2, CBX8, CCDC169, CCDC181, CCDC60, CCDC74B, CCND2, CD38, CD8A, CDC42EP1, CDC50B, CDH11, CDH13, CDH4, CDH7, CDK11B, CDK5R2, CDKN2A, CELF2, CERS4, CFD, CHAT, CHGA, CHRNB4, CHST15, CITED1, CLVS2, CNGA3, CNTN4, CNTNAP2, COL23A1, COL4A1, COL6A5, COL9A1, CPLX1, CPLX2, CRHBP, CRMP1, CRYGD, CSMD1, CUX2, CXCL14, CXCL5, CXCL6, CXXC5, DAB1, DBX2, DCHS1, DISP3, DKK2, DKK3, DLX1, DLX2, DLX5, DMRT1, DMRT2, DMRTA2, DMTN, DNAJC6, DOCK2, DOK6, DPYSL4, DPYSL5, DRGX, DTNA, DUOXA1, DUOXA2, DUSP9, EBF1, EBF2, EDIL3, EEF1AKMT1, EGFL6, EGR2, EHD3, EMILIN2, EMX1, EN1, EN2, EPHA7, ERICH1, ESRRG, ESYT2, ETNK2, EVX1, EVX2, EYA4, FADS2, FAM43B, FBXL7, FEZF2, FGF12, FLI1, FLT1, FLT4, FOXB2, FOXD3, FOXE1, FOXL2NB, FRZB, G0S2, GABRA5, GABRB3, GAD1, GAS2, GATA2, GATA3, GATA4, GATM, GBX2, GCM2, GDF15, GFI1, GFRA2, GJA4, GJC1, GLI3, GLT1D1, GLUD2, GNG4, GPATCH2L, GPC6, GPR143, GPR150, GPR88, GRAMD2A, GREM1, GRIA2, GRIA4, GRP, GSC2, GSX1, GYG2, H2AC17, H2AC25, H2BC3, H3C4, H3C8, H4C4, HAND1, HAS3, HCFC1, HECW1, HELT, HMX1, HMX2, HOPX, HOXA10, HOXB13, HOXB3, HOXB9, HOXC11, HOXC12, HOXC13, HOXC4, HOXD1, HOXD4, HS3ST3B1, HS6ST3, HTR1B, HTRA1, ICMT, ID4, IGSF9B, INSM1, INSM2, INTU, IRF4, IRX6, ISL1, ISLR2, JPH3, KCNA4, KCNC2, KCNC3, KCNE1, KCNH5, KCNJ12, KCNJ3, KCNK12, KCNN2, KCNQ5, KCNS3, KCTD8, KIAA1217, KIF5C, KIRREL3, LAMA1, LAMP5, LAPTM4B, LBX1, LBX2, LHFPL3, LHX1, LHX2, LHX3, LHX4, LHX8, LHX9, LMF1, LOXL2, LRATD1, LRCH2, LRIF1, LRP1B, LRRC38, LRRC3B, LTBP4, LTK, LUZP2, MAFA, MAFB, MAMSTR, MAPT, MATK, MCHR2, MED14, MFAP3L, MKX, MMP2, MSANTD3, MSC, MTERF1, MTHFSD, MX1, MYOZ3, NALCN, NCCRP1, NECAB1, NETO1, NEUROD1, NEUROG2, NEUROG3, NID2, NKD2, NKX1-2, NKX2-1, NKX2-3, NKX3-2, NLGN4X, NODAL, NOL4, NPAS2, NPFFR2, NPTX2, NPY, NPY2R, NPY5R, NR2E1, NR5A2, NRN1, NRSN1, NSUN7, NT5C1A, NTF3, NTRK3, NUDT11, OCA2, OLIG3, ONECUT1, ONECUT3, OPRM1, OTOP1, OTP, OTX2, PALM, PARP15, PAX1, PAX2, PAX3, PAX5, PAX6, PCDH10, PCDHA8, PCDHB14, PCDHB15, PCDHGA10, PCDHGA11, PCDHGB4, PCDHGB5, PCSK2, PDE10A, PDE3A, PDE4B, PDE4C, PDGFRA, PDZRN3, PEAR1, PGLYRP2, PGR, PHACTR3, PHOSPHO1, PHOX2A, PIK3CD, PITX1, PKIA, PLA2G7, PLD5, PLIN2, PLPPR1, PLPPR5, PLXNA4, POM121L2, POTEB, POTEF, POU3F2, POU3F3, POU4F1, POU4F3, PPP1R16B, PRDM13, PRMT8, PRR16, PSTPIP2, PTCH2, PTGFR, PTH2, PTPN14, PTPN5, PTPRJ, PTPRN, PTPRN2, PTPRT, PYDC1, QRFPR, RAI2, RASGRF1, RASL10B, RASSF1, RASSF10, RAX, RBBP7, RBFOX3, RET, RGPD3, RGPD4, RGS20, RIBC1, RIMS2, RNF220, ROBO1, RPRM, RSPO1, RSPO4, RTKN, RTN2, RUBCNL, RUNX1T1, SALL3, SCAND3, SCARF2, SCRT2, SDR42E1, SEMA6D, SFRP2, SH3KBP1, SHD, SHISA3, SHISA9, SHISAL2B, SIM1, SIX6, SLC24A4, SLC26A4, SLC32A1, SLC5A5, SLC6A20, SLC6A5, SLC8A1, SLCO4C1, SLIT1, SNCB, SNTG2, SOBP, SOX21, SP8, SPATA18, SPEG, SPON1, SPRED3, SPSB4, SPTBN4, ST6GALNAC5, ST8SIA4, STAP2, STC2, STMN2, SUPT7L, SV2C, SYCP2L, SYN3, SYNDIG1, SYPL2, SYT6, SYT9, TAB1, TAC1, TACR1, TAFA5, TBCD, TBL1X, TBR1, TBX1, TBX15, TBX18, TBX2, TBX5, TBXT, TCEAL1, TCEAL3, TCEAL4, TCERG1L, TCF15, TCF21, TEFM, TENM3, TENM4, TFAP2A, TFAP2B, TFAP2D, TGDS, THBD, TIAM1, TIMP2, TLX1, TMBIM4, TMC2, TMEM132C, TMEM132E, TMEM134, TMEM176B, TMEM196, TMEM200A, TMEM238, TMEM47, TMEM74B, TMTC1, TNFRSF8, TOX2, TRAM1L1, TRPA1, TRPS1, TSHZ3, TSPAN1, TSPAN13, TSPAN2, TSPEAR, TTBK1, TTYH2, TUNAR, TXNDC5, TXNRD1, UCHL1, UNC13A, UNC5CL, UTF1, VAT1L, VGLL2, VSTM2A, VSX2, VTN, VWCE, VWDE, WNT1, WNT10A, WNT3A, WNT5A, ZDBF2, ZEB2, ZFP28, ZFP82, ZNF132, ZNF177, ZNF211, ZNF215, ZNF331, ZNF354A, ZNF415, ZNF43, ZNF470, ZNF529, ZNF549, ZNF583, ZNF703, ZNF729, ZNF75A, ZNF777, ZNF783, ZNF793, ZNF814, ZNHIT1, ZYG11A

Column: 1868-7083-6-18-S11.xlsx-S_10-Unnamed_3
Caption: 6: Table S5 were hypermethylated in a CGI and a CGI shore (502 DMRs); **11**  Additional file 11: Table S10PN-related hyper-DMRs and the involved genes that were affected via CGI shores alone  Click here for file
Genes (1134): AACS, AARS1, ABCB10, ABHD17B, ABO, ACAT1, ACBD7, ACE, ACER3, ACOT4, ACOXL, ACP6, ACP7, ACTB, ACTR10, ACTR3C, ACTR5, ACVR1C, ACVRL1, ADAMTS10, ADAMTS15, ADCK5, ADGRA1, ADGRA2, ADISSP, ADRB3, AGK, AGPAT2, AGTR1, AHCY, AHCYL1, AIF1L, AIP, AK1, AKAP12, AKIRIN1, AKT1, ALDH3A1, ALDH5A1, ALDH7A1, ALG3, ALPK3, AMBRA1, AMD1, AMFR, AMN1, ANAPC7, ANGEL2, ANGPTL6, ANK3, ANKAR, ANKRD13C, ANKRD16, ANKRD27, ANKRD37, ANKRD49, ANKS1B, ANO8, ANXA2R, AP1S1, AP1S3, AP4B1, AP4M1, APP, APPBP2, APRT, AQP11, AQR, ARAP2, ARF1, ARF6, ARFRP1, ARHGAP1, ARHGAP27, ARHGAP33, ARHGAP40, ARHGAP42, ARHGDIA, ARHGEF11, ARID3A, ARID3B, ARL14EP, ARL9, ARLN, ARPIN-AP3S2, ARRDC4, ART1, ART5, ASIC2, ASPA, ASPG, ATAD3B, ATF7, ATG2B, ATIC, ATP11B, ATP2C2, ATP5MC1, ATP5MJ, ATP6V0C, ATP6V0E2, ATP6V1C1, ATP6V1E1, ATP8B3, ATXN1L, ATXN7, B3GALT4, B3GNT4, BACC1, BACH1, BAG4, BAIAP2L1, BAIAP3, BBS2, BBS4, BCAR1, BCAR3, BCR, BECN1, BEGAIN, BEND3, BEST4, BICRA, BLCAP, BLOC1S3, BMERB1, BMF, BMPR1B, BMS1, BORA, BPHL, BRAP, BRF2, BRIP1, BRME1, BSCL2, BTBD1, C11orf58, C12orf42, C12orf56, C21orf58, C2CD4C, C2CD5, C5orf24, C6orf47, C8orf76, C9orf50, C9orf85, CA2, CAB39, CACNA1A, CACNA1H, CACNA2D1, CACNB3, CACTIN, CALM1, CALML5, CAMKK1, CAMSAP3, CAND2, CARNMT1, CASD1, CASKIN2, CASP9, CBFA2T2, CBX1, CBX2, CC2D1A, CCDC122, CCDC126, CCDC159, CCDC167, CCDC175, CCDC18, CCDC43, CCDC78, CCDC88A, CCDC9, CCNDBP1, CCSER2, CCT6A, CD200, CDC14A, CDC25C, CDC27, CDC42BPB, CDC50B, CDCA3, CDCA4, CDK5RAP2, CDK5RAP3, CDKL2, CDKN2AIP, CDKN3, CELF5, CENPA, CENPK, CEP43, CERS2, CFAP20DC, CFAP91, CFAP96, CGAS, CHADL, CHCHD2, CHMP6, CHN2, CHORDC1, CHP1, CHP2, CHRAC1, CHST8, CIDEA, CINP, CIZ1, CLBA1, CLCF1, CLDN5, CLEC11A, CLIC4, CLIP4, CLK1, CLK2, CLK3, CLMB, CLP1, CLPTM1, CLSPN, CMSS1, CMTM7, CNOT1, CNOT6, CNTLN, COG1, COG2, COG8, COL1A1, COL4A1, COL5A1, COL6A1, COL6A2, COPS3, COPS5, COQ3, COTL1, COX19, COXFA4L3, CPLANE2, CPSF7, CREBL2, CRTAP, CSKMT, CSPP1, CST3, CSTB, CTSB, CTSV, CYP11A1, CYP24A1, CYREN, CYTH3, DAAM2, DAPK1, DBNDD1, DCLK2, DCLRE1B, DCPS, DCTPP1, DDX19B, DDX21, DDX56, DENND10, DENR, DEPDC5, DEPDC7, DEUP1, DGCR8, DHDDS, DHRS1, DMAC2L, DMRTB1, DMTN, DNAH10, DNAH14, DNAJB2, DNAJB6, DNAJC11, DNAJC28, DNAL1, DNM2, DOCK1, DOCK6, DOK1, DOLPP1, DPCD, DPF2, DPY19L1, DPY30, DRC4, DRC9, DSCAM, DTNB, DUSP14, DUSP2, DVL1, DVL3, DYNC1H1, DYNLL1, E4F1, ECE2, ECHDC2, ECHS1, EEF1G, EFHD2, EFR3A, EGLN3, EIF2AK1, EIF2S2, EIF3H, EIF3I, EIF4E3, EIF5, EIF6, ELANE, ELMO3, ELOVL5, EMC9, EME1, ENG, ENO3, ENSA, ENTPD2, ENTR1, EOLA2, EPG5, EPHB4, EPHX4, ERC2, ERF, ESX1, ETNPPL, EXOSC10, EXOSC7, F7, FAF1, FAF2, FAM120B, FAM131B, FAM135A, FAM151B, FAM161A, FAM163A, FAM167A, FAM228B, FAM234A, FAN1, FANCA, FANCI, FBF1, FBH1, FBLIM1, FBRSL1, FBXO22, FBXO44, FBXW11, FERMT1, FGFR4, FLNA, FNDC8, FOXD1, FOXK2, FRMD1, FRMPD1, FRS2, FSD1, FTH1, FUT7, G3BP2, GAB1, GAB2, GAK, GAPVD1, GCC2, GCFC2, GET1, GFM2, GIPC2, GIPC3, GJA4, GJB2, GK5, GLB1L2, GLI4, GMNN, GMPR, GNAT1, GNB1, GNG4, GNG5, GNPDA1, GNS, GOLGA8B, GOLM2, GP5, GPATCH2, GPR137, GPR148, GPR157, GPR3, GPRC5A, GPT2, GRIN1, GRIN3B, GSAP, GTF2H4, GTF3A, GTF3C6, GTPBP3, GTSE1, GUK1, GXYLT1, H2AC11, H2AC8, H2BC11, H3C11, HACD3, HAGHL, HAND1, HAPLN4, HAUS6, HCRTR1, HDHD5, HECTD3, HERC4, HERPUD1, HEY1, HHEX, HIF3A, HIGD1A, HIGD2B, HIPK3, HJURP, HNRNPM, HOOK1, HPCAL1, HPS6, HSPA1B, HSPA9, HSPBAP1, IAH1, ID1, IFIT5, IFITM1, IFITM5, IFRD2, IFT22, IFT38, IFT74, ING1, INTS4, IPO13, IPO4, IQSEC1, IRF6, ISCA1, ISYNA1, ITGA3, ITGA8, ITGB2, ITPRIPL2, IVNS1ABP, JDP2, KANSL3, KARS1, KCNK4, KCNQ3, KCP, KDM7A, KHDRBS1, KIF22, KIF27, KIF6, KIF7, KLF16, KLHDC4, KLHL14, KLHL9, KRCC1, KRT8, KXD1, L2HGDH, LACC1, LAD1, LAG3, LCN12, LCN8, LDHB, LEMD3, LFNG, LGALS7B, LHX3, LHX6, LIF, LIMS2, LIPE, LLPH, LMLN, LOC728743, LONP2, LOXHD1, LOXL3, LOXL4, LPCAT2, LPP, LRFN3, LRP4, LRRC27, LRRC47, LSM1, LSM11, LSM2, LSM7, LYSET, MAD1L1, MAD2L2, MAGI1, MAK16, MALT1, MAMDC2, MAML1, MAN2A2, MAN2B1, MAP2K3, MAP3K10, MAP3K15, MARK2, MATK, MATN1, MATN4, MCFD2, MCM10, MCM7, MDK, MED1, MED18, MED19, MED22, MED30, MED7, MEIOB, MET, METAP1, METRNL, MFSD2B, MGAT5B, MICAL3, MICALL2, MICU2, MIDN, MINDY1, MKRN1, MLC1, MLX, MMAA, MMP2, MMP28, MNS1, MORN4, MOV10L1, MPHOSPH8, MPP2, MREG, MRPL23, MRPL36, MRPL48, MRPL53, MRPS17, MRPS22, MRPS25, MST1R, MTAP, MTERF4, MTNAP1, MXD1, MYADM, MYL11, MYL12A, MYL6B, MYO18A, NAA10, NACAD, NADK2, NAE1, NAF1, NAGPA, NAT10, NAV2, NCAM1, NCBP3, NCOA7, NDE1, NDUFA11, NDUFA13, NDUFAF1, NDUFB10, NDUFB4, NDUFS2, NDUFV1, NDUFV3, NECAP2, NEK6, NELFA, NGFR, NICN1, NIP7, NKX3-1, NLRP14, NOB1, NOD1, NOL10, NOL11, NOL3, NOL8, NOL9, NOP9, NPM2, NPRL2, NR2C2AP, NR2E3, NRBF2, NRGN, NSA2, NSUN4, NTN1, NTN5, NUDT21, NUDT5, NUP214, NUP43, NXNL2, OAF, OAT, OGFOD1, OLFM1, OTUD3, OTUD4, PABPC1, PABPC1L, PADI2, PAIP2, PAK4, PALM2AKAP2, PAPSS2, PAQR6, PATL1, PBK, PBX3, PCBD2, PCGF1, PCMT1, PCYT1A, PDCD2L, PDE11A, PDIA6, PDLIM5, PDS5A, PEBP1, PELI1, PEMT, PER2, PEX11G, PEX6, PFDN5, PFN4, PGAM1, PGAP2, PHACTR4, PHC3, PHF13, PHF2, PHF21B, PHLDA3, PHRF1, PIAS3, PIAS4, PIDD1, PIEZO1, PIGB, PIK3R1, PIK3R5, PIP5K1C, PIP5KL1, PKNOX1, PLAA, PLAC9, PLBD1, PLBD2, PLCG2, PLEC, PLEKHG5, PLEKHG6, PLPP4, PLPPR2, PLTP, PLXNA1, PLXNB1, PLXND1, PMF1, PMF1-BGLAP, PML, PNKD, PNMA5, PNMT, PNN, PNO1, PNRC1, POC5, PODN, POFUT3, POLA2, POLB, POLH, POLL, POLR2E, POLR2L, POMK, POPDC1, POU2F3, PPAN, PPAN-P2RY11, PPARG, PPCDC, PPFIA1, PPP1R14C, PPP1R18, PPP1R3B, PPP4C, PPWD1, PRCC, PRELID2, PREPL, PRKAA1, PRKAB1, PRKAR1B, PRKCZ, PRMT3, PRMT5, PRPF8, PRPS1, PRPSAP2, PRR11, PRR14L, PRSS3, PRTN3, PSAP, PSKH1, PSMB6, PSMB8, PSMB9, PSMC3, PSMC4, PSMD12, PSMD6, PSMG3, PTAR1, PTH1R, PTPN11, PTPN12, PTPN14, PTPN6, PTPN9, PTPRCAP, PTRH1, PUM1, QPCT, RAB11FIP3, RAB1A, RAB24, RABAC1, RABEP2, RAD18, RAD50, RAD51D, RAD9A, RALGAPA1, RALGDS, RAMP1, RANBP10, RAPGEF5, RASL10A, RASSF3, RBFOX2, RBIS, RBL1, RBM14, RBM14-RBM4, RBM4, RBM42, RBM6, RBMY1F, RCAN3, RCCD1, RCOR1, REEP1, REEP4, RELT, RFK, RFWD3, RGCC, RGS17, RGS9BP, RHBDD1, RHOD, RHOQ, RIPOR1, RMC1, RMND5B, RNASEH2B, RNASET2, RND2, RNF145, RNF2, RNF20, RNF207, RNF223, RNF26, RNF34, RNF8, RNFT1, ROBO1, ROMO1, RPA1, RPAP1, RPL24, RPL31, RPS10, RPS10-NUDT3, RPS21, RPS6KC1, RPS6KL1, RPS9, RPUSD3, RRAGC, RRP36, RTN4RL1, RXRA, RXRB, S100A6, SACK1H, SAMD14, SBF1, SBK3, SCD5, SCN4B, SCRN1, SCUBE1, SDHAF2, SDR16C5, SEL1L3, SEMA3F, SENP7, SETD6, SF3A3, SGMS2, SGTB, SH2B2, SHKBP1, SHROOM4, SHTN1, SIGIRR, SIRAL2, SIRT5, SIX4, SLC15A4, SLC16A13, SLC16A5, SLC16A8, SLC17A9, SLC22A31, SLC25A10, SLC25A35, SLC25A43, SLC25A48, SLC2A9, SLC31A2, SLC34A2, SLC35A1, SLC35F5, SLC37A2, SLC39A7, SLC66A3, SLC67A1, SLC67A2, SLC7A2, SLC9A8, SLC9B1, SLK, SMG1, SMTN, SMYD4, SNAI3, SNCA, SNRK, SNX3, SORBS1, SOX5, SP3, SPAST, SPATA17, SPATA2, SPATA22, SPATA24, SPG7, SPINT2, SPIRE2, SPMAP1, SPNS2, SPON2, SPPL2A, SPTLC1, SRSF9, SRXN1, SSR1, ST14, ST3GAL6, ST6GAL2, ST7, STAG1, STARD4, STK24, STK25, STMN1, STOML1, STOML2, STXBP1, STXBP6, SUMO1, SUPT5H, SUSD5, SVBP, SYN3, SYNE4, SYNGR2, SYT6, TAF2, TAOK1, TARBP2, TARDBP, TAS1R1, TBC1D4, TBC1D9B, TBCEL, TBR1, TBX6, TCAP, TCOF1, TDRD6, TEAD4, TECPR2, TEF, TEKT4, TEKTL1, TERF2IP, TET2, TEX22, TGFBR3, TGFBR3L, THEMIS2, THOC7, THTPA, TIGD4, TIMELESS, TIRAP, TJP1, TJP2, TLCD3A, TLNRD1, TMBIM4, TMCC1, TMED3, TMED5, TMEM120A, TMEM121B, TMEM161A, TMEM175, TMEM179, TMEM184B, TMEM184C, TMEM205, TMEM218, TMEM229B, TMEM234, TMEM242, TMEM41B, TMEM54, TMEM70, TMF1, TMIGD2, TMSB4Y, TMX2, TNFRSF10B, TNFRSF18, TNFSF12, TNFSF12-TNFSF13, TNIK, TNIP2, TNPO2, TOMM22, TOR2A, TOR3A, TP53I3, TRAF1, TRAIP, TRAPPC14, TRAPPC5, TRAPPC6B, TRIM65, TRIP6, TRNT1, TSEN54, TSNAXIP1, TSPAN3, TSPAN4, TSPAN5, TSR1, TSSK6, TTC16, TTC34, TTLL1, TTLL13, TTLL3, TUB, TUBGCP3, TUBGCP6, TULP3, TUNAR, TYMS, UBE2L6, UBE3A, UBIAD1, UBL5, UBXN10, UBXN6, UCHL1, UFSP2, UGGT1, UGT8, UNK, UQCC3, URM1, UROD, USP5, UTP25, UVSSA, VANGL2, VARS2, VASN, VAT1, VIPAS39, VMAC, VPS37B, VSIG10, VWA2, WASHC3, WDR55, WDR72, WDR83, WDR83OS, WDR88, WDR89, WDTC1, WIPI1, WNT5B, WWC3, XIAP, XPO5, YIF1B, YIPF6, YWHAG, ZBTB21, ZBTB4, ZBTB49, ZC3HAV1L, ZDHHC3, ZFYVE27, ZKSCAN5, ZMIZ2, ZMYM1, ZNF136, ZNF143, ZNF239, ZNF260, ZNF268, ZNF365, ZNF382, ZNF385C, ZNF391, ZNF398, ZNF408, ZNF418, ZNF438, ZNF442, ZNF444, ZNF467, ZNF48, ZNF483, ZNF487, ZNF492, ZNF512, ZNF514, ZNF517, ZNF555, ZNF574, ZNF584, ZNF597, ZNF621, ZNF623, ZNF653, ZNF670, ZNF721, ZNF728, ZNF746, ZNF76, ZNF763, ZNF766, ZNF782, ZNF846, ZNF865, ZNF878, ZNHIT3, ZNRF1, ZNRF4, ZSCAN20, ZW10
